Source: Rummagene, which extracts columns of genes from supplementary tables. Genes are given as human symbols even where the study used another organism, and not in the table's order.

Genes (22): ACTG1 ANXA1 APOE CA1 CD63 CPA3 FOS HPGDS ID2 LAPTM5 LGALS1 MPO NPM1 PLCG2 S100A4 SERPINB1 SH3BGRL3 SRGN TMSB10 TPSAB1 TPSB2 VIM
Column: lnad043_suppl_Supplementary_Tables_S1.xlsx-overall-Table_S1_DEGs_of_each_subset_of_cells_in_scRNA-seq_data

Genes (29): ALDH1A1 ARL4C AZU1 CCNB2 CD52 CDC20 CEBPA CFD CKS2 CST3 CYBA ELANE FNDC3B FSCN1 H4C3 HLA-DRB5 HSPA8 KPNA2 KRT1 MKI67 MPO MS4A3 NUSAP1 PALM2AKAP2 PLK1 PTGDS RAB32 TOP2A UBE2S
Column: lnad043_suppl_Supplementary_Tables_S1.xlsx-BFU_E-Unnamed_0

Genes (7): CA1 CALB1 HBA1 HBA2 HBG1 TPSAB1 TPSB2
Column: lnad043_suppl_Supplementary_Tables_S1.xlsx-CFU_E-Unnamed_0

Genes (11): APOE ARL6IP1 CA1 CITED2 CKS2 HBA1 HBA2 HBD HBG1 SLC25A37 SLC4A1
Column: lnad043_suppl_Supplementary_Tables_S1.xlsx-Pro_E-Unnamed_0

Genes (18): CA1 ENG FAM178B H1-3 HBA1 HBA2 HBD HBG1 HBM HEMGN HMGCS1 MIF PIF1 PLCG2 SAT1 SLC16A9 SLC4A1 ZFP36L2
Column: lnad043_suppl_Supplementary_Tables_S1.xlsx-Early_baso-Unnamed_0

Paper: PMC11749482
